Paper: PMC11957503
Gene lists read by software from the paper's tables and supplementary files (Rummagene). Names were converted to human gene symbols, whatever the organism studied; row order is not kept.

Column: mmc2.xlsx-Supplementary_Table_3-Unnamed_1
Genes (69): TMEM219, RERE, HLA-DMA, ELAC2, HAPLN4, PTPRU, HLA-DMB, THOC7, ASPHD1, SLC9B1, MRM2, SF3B1, NDFIP2, SLC9C2, NOTCH4, STRC, ZNF823, PLPP5, DDHD2, BRD2, PBRM1, GATAD2A, RCBTB1, CYP7B1, PCCB, NDUFAF7, PCDHAC1, DCLK3, RPS17, PRR12, LY6G6C, INO80E, SETD6, GIGYF1, CLCN3, MDK, OGFOD2, PCDHA8, ANKRD45, SNAP91, FURIN, MTRFR, CACNA1I, RGS6, MYO19, LRRC37A2, WDR76, CNNM2, GLYCTK, ACE, CRHR1, GOLGA6L10, SPPL3, ZSCAN29, BAG6, MAPT, SPCS1, CUL9, TNFRSF13C, DOC2A, FOXN2, YJEFN3, MMD, ZFYVE21, LRRC37A, ARL17B, ZMAT2, GLT8D1, VPS29

Column: mmc2.xlsx-Supplementary_Table_6-Supplementary_Table_6_The_gene_expression_of_28_DEGs_in_individuals_with_schizophrenia_and_controls_was_derived_from_PsychENCODE_dataset
Genes (20): RPS21, ISLR, HSP90B1, MRPL37, KLF6, RPS16, ELOVL6, COL6A1, HSD17B12, GPBP1L1, MTREX, UBXN2A, SRSF10, RPS6KA4, RAP1A, NPTX1, PODXL2, PCSK1N, RPLP2, LARS2
